Gene lists read by software from the paper's tables and supplementary files (Rummagene). Names were converted to human gene symbols, whatever the organism studied; row order is not kept.

Genes (7): CD24, CD44, FGFR2, FGFR3, FGFR4, PROM1, SOX2
Column: fcell-08-00287.nxml--FGFR1
Caption: were normalized to GAPDH. The gene-specific primers used in this research are listed in **Table 2**  Summary of qPCR primers used in this studyFGFR2FGFR3FGFR4SOX2CD24CD44CD133

Paper: PMC7221133
